Source: Rummagene, which extracts columns of genes from supplementary tables. Genes are given as human symbols even where the study used another organism, and not in the table's order.

Genes (8): CCNA2, CDK7, CHSY1, EIF4A3, GSTO1, LSM4, TPI1, YWHAG
Column: main.nxml-Table_1-Official_Symbol

Paper: PMC11268127
